Paper: PMC11985831
Source: Rummagene, which extracts columns of genes from supplementary tables. Genes are given as human symbols even where the study used another organism, and not in the table's order.

Column: 12672_2025_2298_MOESM7_ESM.xlsx-Supplementary_Table_2-Supplementary_Table_2_The_genes_related_to_pyroptosis_and_cuproptosis_used_in_this_paper
Genes (41): AIM2, APIP, BAK1, BAX, CASP1, CASP3, CASP4, CASP5, CASP8, CHMP2A, CHMP2B, CHMP3, CHMP4A, CHMP4B, CHMP4C, CHMP6, CHMP7, CYCS, DHX9, ELANE, GSDMA, GSDMB, GSDMC, GSDMD, GSDME, GZMA, GZMB, HMGB1, IL18, IL1A, IL1B, IRF1, IRF2, NAIP, NLRC4, NLRP1, NLRP9, SCAF11, TP53, TP63, ZBP1

Column: 12672_2025_2298_MOESM7_ESM.xlsx-Supplementary_Table_2-Unnamed_1
Genes (13): ATP7A, ATP7B, CDKN2A, DLAT, DLD, FDX1, GLS, LIAS, LIPT1, MTF1, PDHA1, PDHB, SLC31A1
